Source: Rummagene, which extracts columns of genes from supplementary tables. Genes are given as human symbols even where the study used another organism, and not in the table's order.

Genes (16): GGT1, TAT, GGCT, SFXN1, TSHZ1, ATM, GCG, GUCY2C, ITGA2B, CAT, GLYAT, MPG, SERPINA1, QPCT, UGT8, FBN2
Column: 41598_2019_43925_MOESM9_ESM.xlsx-Total_SNPs_Synthesized-Unnamed_8
Caption: Supplementary Table S10

Paper: PMC6522520
